Source: Rummagene, which extracts columns of genes from supplementary tables. Genes are given as human symbols even where the study used another organism, and not in the table's order.

Genes (9): LTB4R, SEMA3G, SLC11A1, LAT, HAMP, NR3C2, SEMA3D, VAV3, AGER
Column: fgene-12-755706.nxml--Gene
Caption: genes. Multivariate cox proportional hazard regression analyses were further determined by the hub genes (**Table 1**)  OS analysis of nine hub genes with a prognostic valueAGERHAMPLATLTB4RNR3C2SEMA3DSEMA3GSLC11A1VAV3

Paper: PMC8821820
